Paper: PMC5419743
Gene lists read by software from the paper's tables and supplementary files (Rummagene). Names were converted to human gene symbols, whatever the organism studied; row order is not kept.

Column: elife-24325-fig7-data1.xlsx-Peptides_GlyGly_Average-Gene_Names; elife-24325-fig7-data1.xlsx-Peptides_GlyGly-Gene_Names
Caption: from Figure 4B, as would be expected for MG132-sensitive substrates (Figure 7C, see also **Figure 7—source data 1**)  SILAC analysis of K-ε-GG remnant-containing peptides detected in MG132-treated parental and SENP8 knockout cell lysates.DOI: http://dx.doi.org/10.7554/eLife.24325.015
Genes (1521): AAMP AARS1 ABCB8 ABCC1 ABCD3 ABCE1 ABCF1 ABHD17A ABHD2 ABHD3 ACACA ACIN1 ACLY ACSL4 ACTL6A ACTR2 ACTR3 ADAR ADGRG7 ADRM1 AGPAT5 AHCY AIMP1 AK2 AK6 AKAP12 AKAP8L AKR1B1 ALDH7A1 ALDOA ALYREF AMBRA1 AMD1 AMFR AMOT ANAPC1 ANAPC5 ANK2 ANKFY1 ANKRD13A ANO10 ANP32A ANP32E ANXA5 AP1S1 AP2S1 AP3S1 APEX2 APLP2 APOC1 APP APPL1 APRT ARCN1 ARFGAP2 ARHGAP26 ARHGDIA ARIH1 ARIH2 ARL15 ARL4D ARL5B ARL6IP1 ARL6IP5 ARL8B ARMC1 ARMC6 ARV1 ASCC3 ASF1B ASNS ASXL2 ATAD1 ATF1 ATF4 ATF7IP ATG3 ATIC ATL2 ATP1A1 ATP1B3 ATP2A2 ATP2B1 ATP2C1 ATP5F1A ATP5MK ATP6AP1 ATP6V0A1 ATP6V0A2 ATP6V0D1 ATP6V1F ATP8A1 ATXN10 ATXN3 AUP1 AURKB BABAM1 BABAM2 BAG2 BAX BAZ1A BBS2 BCAP31 BCCIP BCL2L1 BCLAF1 BET1L BEX4 BIRC5 BIRC6 BKGD BLOC1S6 BMP7 BOP1 BPGM BRAT1 BRCC3 BSG BTF3 BTN2A1 BTN2A2 BUB3 C1orf35 C4orf51 C5orf15 C9orf40 CA2 CACYBP CALCOCO2 CALR CAND1 CAPN1 CAPRIN1 CAPZA1 CAPZB CARM1 CASC3 CAV1 CBX1 CBX3 CBX5 CBX6 CCDC138 CCDC14 CCDC15 CCDC18 CCDC47 CCDC50 CCDC71L CCDC86 CCNA2 CCNB1 CCND2 CCT2 CCT3 CCT4 CCT5 CCT6A CCT7 CCT8 CD320 CD46 CD81 CDC123 CDC25A CDC34 CDC37 CDC42 CDC42BPA CDC42EP1 CDC73 CDIP1 CDIPT CDK2 CDK4 CDK5RAP3 CDKAL1 CEBPG CENPF CENPW CEP131 CEP55 CFAP20 CFAP36 CFDP1 CFL1 CFL2 CHD1L CHMP2A CHMP2B CHMP4B CHORDC1 CHRNA5 CISD2 CIT CKAP2 CKB CKLF CKS1B CLEC16A CLIC1 CLIC4 CLINT1 CLK2 CLNS1A CLPTM1L CLTC CNBP CNNM3 CNOT1 CNOT11 CNOT8 CNOT9 CNP CNPPD1 COG8 COMMD2 COMMD4 COMMD6 COPA COPE COPG1 COPG2 COPS2 COPS3 COPS4 COPS5 COPS7A COPS7B COPZ1 COX6B1 COXFA4 CPNE1 CPNE3 CPT1A CSDE1 CSE1L CSNK1A1 CSTF2 CTNNA1 CTNNB1 CTNND1 CTXN1 CUEDC2 CUL1 CUL4B CUL5 CUX1 CWC22 CYB5A CYB5R3 CYBC1 CYP51A1 DACH1 DAD1 DBNL DCAF8 DCAKD DCBLD2 DCPS DCTN3 DCTN4 DCUN1D1 DCUN1D5 DCXR DDA1 DDB1 DDI2 DDIT4 DDX1 DDX17 DDX39A DDX39B DDX46 DDX5 DEF8 DEGS1 DEK DESI1 DFFA DGCR8 DHCR7 DHFR DHPS DHRS7 DHX15 DHX16 DHX9 DIAPH1 DIMT1 DIS3 DKC1 DMKN DNAAF5 DNAJA1 DNAJA2 DNAJB11 DNAJB12 DNAJB2 DNAJB6 DNAJC11 DNAJC5 DNAJC7 DNAJC8 DNM1L DNTTIP1 DPAGT1 DPH1 DPY30 DR1 DRG1 DSG2 DSN1 DSP DSTN DTL DUSP3 DYNC1H1 DYNC1I2 DZIP3 EAPP ECT2L EEA1 EEF1D EEF1G EEF2 EEF2K EFHD2 EFTUD2 EHD4 EID1 EIF1AX EIF2S2 EIF3A EIF3D EIF3E EIF3G EIF3I EIF4A1 EIF5A ELAVL1 ELOB ELP2 ELP6 EMC7 EML3 ENDOG ENO1 ENSA ENY2 EPB41L2 EPB41L5 EPN1 EPN2 EPRS1 EPS15 ERGIC3 ERH ESYT1 ETNK1 EXOC4 EXOC5 EXOSC3 EXOSC5 EXOSC8 F11R FADS1 FADS2 FAF1 FAF2 FAIM FAM199X FAM50A FANCD2 FANCI FANCL FASN FAU FBL FBXO11 FBXO22 FBXO5 FDFT1 FDPS FHL1 FHL3 FIP1L1 FIS1 FKBP1A FKBP3 FKBP4 FLII FRG1 FTO FUBP3 FUNDC2 FUS FZD7 FZR1 G2E3 GABARAP GALNT8 GANAB GAP43 GAPDH GART GATAD2B GATD1 GCN1 GDPD1 GEMIN6 GET1 GGA1 GGA3 GGCT GGCX GIGYF2 GINS1 GIPC1 GJA1 GLUL GLYR1 GMNN GMPS GNAI1 GNAI3 GNAS GNB1 GNB2 GNG13 GNL3 GOLGA7 GOLM1 GPALPP1 GPATCH8 GPI GPRC5C GPX8 GRB2 GRSF1 GSTP1 GTF2B GTF2I GTF3C1 GTF3C3 GTF3C4 H1-0 H1-10 H1-2 H1-3 H1-4 H2BC11 H2BC13 H4C1 HACD2 HACD3 HAT1 HAUS5 HAUS6 HAUS7 HAX1 HBS1L HDAC1 HDAC2 HDAC5 HDAC8 HDGF HDGFL2 HEATR1 HECTD1 HGS HIF1A HIGD1A HINT1 HIP1 HIVEP1 HLA-A HLA-B HLA-C HLA-E HM13 HMGA1 HMGB1 HMGB2 HMGB3 HMGCR HMGN1 HNRNPA1 HNRNPA2B1 HNRNPA3 HNRNPAB HNRNPC HNRNPD HNRNPDL HNRNPF HNRNPH1 HNRNPK HNRNPL HNRNPM HNRNPU HNRNPUL1 HPF1 HPRT1 HSD17B11 HSDL1 HSF2 HSP90AA1 HSP90AB1 HSPA1A HSPA4 HSPA5 HSPA8 HSPH1 HTATSF1 HTRA2 HUWE1 IFIH1 IFNGR1 IGBP1 IGF2BP1 IGF2BP2 IGF2BP3 IKBKG ILF2 ILF3 ILRUN IMPDH2 INSIG1 INSR INTS14 INTS7 IPO5 IREB2 IRF1 IRF2BP2 IRS4 IST1 ISYNA1 ITCH ITGB1 ITM2B ITM2C ITSN2 JAK1 JMJD4 JOSD1 JPT1 JTB JUN JUP KANSL3 KAZN KCMF1 KCTD2 KCTD3 KDM3B KDM5C KHDRBS1 KHSRP KIAA1586 KIDINS220 KIF1A KIF21A KIF23 KIF2C KIFAP3 KLHL11 KLHL23 KLHL9 KLRG2 KMT5A KPNA2 KRAS KRT18 KRTCAP2 KTN1 LAGE3 LAMTOR1 LAPTM4A LAPTM4B LARP1 LARS1 LAS1L LBR LDHA LDHB LEMD3 LEO1 LIN7C LLGL1 LMAN1 LMF2 LMNA LMNB1 LMNB2 LRRC20 LRRC41 LRRC58 LSM12 LSM14A LSM7 LSS LTA4H LYPLA1 LYPLA2 MACO1 MACROH2A1 MACROH2A2 MAD2L1 MAD2L2 MAGED1 MAGED2 MAGED4 MAGI1 MAP1B MAP2K7 MAP4K2 MAPK6 MAPRE1 MARCKS MARCKSL1 MAT2A MAT2B MATR3 MAU2 MBOAT2 MCL1 MCM2 MCM3 MCM4 MCM6 MCM7 MCMBP MDN1 MED22 MEN1 METTL1 METTL13 MFN2 MFSD1 MGST2 MIB1 MID1 MID1IP1 MIF MINDY1 MINDY3 MIPOL1 MIS18A MKRN1 MMGT1 MND1 MOAP1 MOB3A MORC3 MORF4L1 MORF4L2 MOV10 MPG MPZL1 MRE11 MRFAP1L1 MRTO4 MSH6 MSL3 MSMO1 MSN MTA1 MTA2 MTAP MTCH2 MTDH MTHFD1 MTR MTX1 MUL1 MXD4 MYC MYCBP2 MYH10 MYH15 MYO6 MYSM1 MZT1 N4BP2 NAA10 NAA15 NAA50 NACA NAE1 NAGLU NAP1L1 NAP1L4 NARS1 NASP NBR1 NCAPD2 NCAPG NCAPG2 NCBP1 NCLN NCR3LG1 NDC1 NDFIP1 NDFIP2 NDRG3 NDUFA1 NDUFB6 NDUFB8 NDUFC2 NEK6 NF2 NFE2L1 NGDN NGLY1 NIN NOC2L NOL11 NOL7 NOLC1 NONO NOP56 NPDC1 NPLOC4 NPM1 NRSN2 NSA2 NSDHL NSFL1C NSMCE4A NSUN5 NTMT1 NTPCR NUB1 NUCLEOLIN NUDC NUDT16L1 NUDT5 NUFIP2 NUMA1 NUP107 NUP133 NUP153 NUP155 NUP160 NUP205 NUP35 NUP37 NUP50 NUP54 NUP85 NUP93 NUP98 NUS1 NUTF2 OBI1 OGT OLA1 ORMDL2 OSBPL8 OTUB1 OTUB2 OTUD4 OTUD5 P3H4 PA2G4 PABPC1 PABPC4 PABPC4L PABPN1 PAF1 PAFAH1B1 PAICS PAIP2 PAM PAPSS1 PAQR3 PARP1 PBRM1 PCBP1 PCBP2 PCGF6 PCID2 PCLAF PCM1 PCMT1 PCNA PCNP PCNX3 PDCD11 PDCD2 PDCD5 PDCD6IP PDE12 PDLIM1 PEBP1 PELO PES1 PEX19 PEX3 PEX7 PFDN1 PFDN2 PFDN6 PFKFB3 PFN1 PGAM5 PGD PGK1 PGM3 PGRMC1 PHB2 PHF5A PHGDH PHRF1 PI4K2A PIBF1 PIGK PIGP PIGU PIK3C2A PIK3CA PIP5K1A PJA1 PKM PKNOX1 PLAA PLIN2 PLLP PLPP3 PLS3 PMAIP1 PML PMM1 PMPCA PNMA1 PNPLA2 POGLUT1 POLA2 POLD1 POLE POLE3 POLH POLK POLR1A POLR2A POLR2B POLR2C POLR2F POLR2G POLR2H POLR2L POMP POMT1 POP7 PPIA PPID PPIH PPIL4 PPM1B PPM1G PPP1CA PPP1CB PPP1R7 PPP2CA PPP2R1A PPP2R2A PPP4C PPT1 PRDX1 PRDX2 PRDX6 PREB PREPL PRKAR1A PRKCD PRKDC PRMT1 PRMT5 PRPF38B PRPF8 PRPSAP1 PRXL2B PSAT1 PSENEN PSIP1 PSMA1 PSMA2 PSMA3 PSMA4 PSMA5 PSMA6 PSMA7 PSMB1 PSMB2 PSMB3 PSMB4 PSMB5 PSMB7 PSMC1 PSMC2 PSMC3 PSMC5 PSMC6 PSMD1 PSMD10 PSMD14 PSMD2 PSMD3 PSMD4 PSMD6 PSMD7 PSMD8 PSMD9 PSME3 PSMG1 PSMG2 PTBP1 PTDSS1 PTGES2 PTMA PTMS PTOV1 PTRH2 PUM1 PWP1 PYGL QKI RAB11FIP5 RAB13 RAB1A RAB2A RAB35 RAB3GAP2 RAB5C RABAC1 RABEP2 RABGEF1 RABGGTB RABL3 RAC1 RACGAP1 RACK1 RAD18 RAD21 RAD23A RAD23B RAD50 RADX RAI14 RALGPS2 RAN RANBP1 RANGAP1 RARS1 RBBP4 RBBP7 RBCK1 RBM17 RBM19 RBM26 RBM39 RBM42 RBMX RBSN RBX1 RCC1 RCC2 RCCD1 RCHY1 RDH11 RDH13 REEP4 REEP5 REPS1 RER1 RERE RFC2 RFC3 RFT1 RFWD3 RHOA RIDA RIOK3 RIOX2 RLIM RMND5B RNASEH2A RNF114 RNF122 RNF123 RNF125 RNF138 RNF167 RNF168 RNF185 RNF213 RNF216 RNF220 RNF40 RNF5 RP2 RPA1 RPAP2 RPF1 RPL10 RPL10A RPL11 RPL12 RPL13 RPL13A RPL14 RPL15 RPL17 RPL18 RPL18A RPL19 RPL22 RPL23 RPL23A RPL24 RPL27 RPL28 RPL29 RPL3 RPL30 RPL31 RPL34 RPL35 RPL36 RPL38 RPL4 RPL5 RPL6 RPL7 RPL7A RPL7L1 RPL8 RPL9 RPLP2 RPN1 RPRD1B RPS10 RPS11 RPS12 RPS13 RPS14 RPS15 RPS15A RPS16 RPS17 RPS18 RPS19 RPS2 RPS20 RPS21 RPS23 RPS24 RPS25 RPS27 RPS27A RPS29 RPS3 RPS3A RPS4X RPS6 RPS7 RPS8 RPS9 RPSA RRM1 RRM2 RRP15 RSF1 RTCB RTL8A RTL8B RTRAF RUVBL1 RUVBL2 RYBP S100A10 SAAL1 SAE1 SALL2 SAMHD1 SAP18 SAP30BP SAR1A SARAF SBDS SC5D SCAF1 SCAF11 SCAF4 SCAMP1 SCAMP3 SCAMP4 SCD SCO2 SCOC SCYL2 SDCBP SDE2 SDSL SEC14L1 SEC22B SEC61A1 SEC62 SELENOI SELENOS SENP3 SERBP1 SERINC1 SET SETD4 SF1 SF3A1 SF3B1 SF3B2 SF3B6 SFPQ SFSWAP SFT2D3 SFXN1 SFXN2 SFXN4 SGTA SH3BGRL2 SH3BGRL3 SHARPIN SHMT2 SHPK SIRT1 SKIC8 SKP1 SKP2 SLC15A4 SLC16A1 SLC18B1 SLC19A1 SLC1A5 SLC20A1 SLC22A5 SLC25A11 SLC25A46 SLC25A5 SLC26A11 SLC26A6 SLC29A1 SLC29A2 SLC2A1 SLC33A1 SLC35B2 SLC35B4 SLC35E1 SLC35F5 SLC38A12 SLC38A2 SLC39A6 SLC3A2 SLC43A1 SLC46A1 SLC4A2 SLC52A2 SLC5A3 SLC5A6 SLC6A15 SLC6A8 SLC7A11 SLC7A3 SLC7A5 SLC9A6 SLCO4A1 SLIT2 SMAD2 SMAD3 SMARCA4 SMARCC1 SMARCE1 SMC1A SMC3 SMC4 SMPD4 SMU1 SMYD4 SND1 SNF8 SNRNP200 SNRNP70 SNRPA1 SNRPD2 SNRPD3 SNRPE SNRPG SNU13 SNW1 SNX27 SNX6 SOAT1 SOD1 SON SPAG7 SPART SPATA17 SPATA22 SPC24 SPCS1 SPCS3 SPDL1 SPECC1 SPINT2 SPOP SPRTN SPRYD3 SQLE SQSTM1 SRI SRP14 SRP72 SRP9 SRPRB SRRM1 SRRM2 SRSF1 SRSF11 SRSF3 SRSF4 SRSF7 SRSF9 SSB SSR2 SSR3 SSR4 SSRP1 STAG2 STAM STAM2 STAMBP STAT3 STAU1 STEAP3 STEEP1 STIP1 STK32C STMN1 STMN2 STRAP STT3A STX12 SUB1 SUFU SUGT1 SUMO1 SUMO2 SUPT16H SUPT4H1 SURF4 SUV39H1 SYAP1 SYNCRIP SYNGR1 TACC3 TAF7 TALDO1 TAP2 TARBP1 TARS1 TBC1D15 TBC1D17 TBCA TBCB TCAF1 TCEAL4 TCEAL8 TCEAL9 TCERG1 TCOF1 TCP1 TDP2 TENT5C TERF1 TFG TFRC TGFBRAP1 THOC2 THOC3 THRAP3 THUMPD3 TIAL1 TIMM50 TIMM8A TIMM8B TKT TM9SF3 TMBIM6 TMCO1 TMED10 TMED4 TMED5 TMED9 TMEM106B TMEM115 TMEM129 TMEM161A TMEM165 TMEM18 TMEM192 TMEM209 TMEM230 TMEM259 TMEM39B TMEM41B TMEM45A TMEM50A TMEM59 TMEM70 TMEM9 TMPO TMSB10 TMT1A TMUB1 TMX2 TNFRSF10B TOLLIP TOM1 TOM1L2 TOMM20 TOMM7 TOMM70 TOP2B TOPORS TOR1AIP1 TP53 TP53BP2 TPGS2 TPI1 TPM4 TPR TRA2A TRAF3 TRAFD1 TRAPPC3 TRIB1 TRIM25 TRIM26 TRIM28 TRIM65 TRIP12 TRIR TRMT112 TRPC4AP TRPM2 TSC22D3 TSG101 TSLIG1 TSN TSNAX TSPAN3 TSPAN6 TSPYL1 TSR3 TTC19 TTC4 TUBB TUBB4B TUT1 TUT4 TXLNG TXN TXNDC17 TXNL1 TYMS UAP1 UBA1 UBA2 UBA3 UBA6 UBAC1 UBAP1 UBAP2L UBE2C UBE2D2 UBE2D3 UBE2E3 UBE2G2 UBE2K UBE2M UBE2N UBE2O UBE2R2 UBE2T UBE2V1 UBE2V2 UBE3A UBE3C UBE4B UBFD1 UBIAD1 UBL7 UBR1 UBR2 UBR4 UBR7 UBXN1 UBXN11 UBXN4 UBXN7 UBXN8 UCHL1 UCHL5 UCK2 UFD1 UHRF1 UIMC1 UNC45A UQCRQ URB1 URB2 USP1 USP11 USP13 USP14 USP16 USP22 USP24 USP25 USP33 USP34 USP36 USP48 USP5 USP7 USP9X UTP15 UTP18 UTP4 UTP6 UTRN UXT VAMP4 VAMP7 VANGL1 VAPB VAT1 VBP1 VCL VCP VCPIP1 VDAC1 VDAC2 VDAC3 VIM VMA12 VMA21 VPS18 VPS26A VPS45 WDFY4 WDR26 WDR3 WDR44 WDR45B WDR48 WDR59 WDR6 WDR77 WDTC1 WIPI2 WIZ WLS WRAP73 WRNIP1 WWOX XIAP XPC XPO1 XPO7 XPOT XPR1 XRCC5 XRCC6 YARS1 YBX1 YBX3 YEATS4 YIF1B YIPF3 YIPF4 YKT6 YTHDF2 YWHAB YWHAE YWHAG YWHAQ YWHAZ ZC3H11A ZC3H12A ZC3H14 ZC3H15 ZCCHC12 ZDHHC13 ZDHHC20 ZFAND5 ZFAND6 ZFTRAF1 ZFYVE28 ZKSCAN8 ZMAT2 ZMPSTE24 ZMYM6 ZNF146 ZNF280C ZNF451 ZNF519 ZNF768 ZNRF3 ZPR1 ZUP1 ZWINT ZZEF1

Column: elife-24325-fig7-data1.xlsx-Peptides_GlyGly_MG132-Gene_Names; elife-24325-fig7-data1.xlsx-Peptides_GlyGly_MG132_Rep1-Gene_Names; elife-24325-fig7-data1.xlsx-Peptides_GlyGly_MG132_Rep2-Gene_Names
Genes (545): ABHD17A ABHD2 ACLY ACTC1 ACTG1 ACTR2 ADRM1 AHCY AKR1B1 ALDOA AMBRA1 AMOT ANAPC5 ANKRD13A AP2S1 APLP2 APP APRT ARHGDIA ARIH1 ARL8B ARPIN ARV1 ATAD1 ATP1A1 ATP6V0A1 ATP6V0D1 ATXN10 ATXN3 AUP1 BAG6 BCCIP BCOR BIRC6 BOD1L1 BRCC3 BSG BTN2A2 C11orf58 C5orf15 CACYBP CALM2 CAPZB CCDC138 CCDC50 CCNA2 CCNB1 CCND2 CCT3 CCT5 CCT6A CCT7 CCT8 CD81 CDC25A CDC42 CDIP1 CDK1 CDK5RAP3 CEP131 CFAP36 CFL1 CHRNA5 CKLF CLINT1 CNOT8 CNPPD1 COPS3 COPS7B COPZ1 CPT1A CSDE1 CSNK1A1 CTNNB1 CTNND2 CUEDC2 CUL5 CYP51A1 DAD1 DCAKD DCUN1D1 DDB1 DDI2 DDIT4 DDX39B DDX5 DEF8 DEGS1 DHCR24 DHCR7 DHFR DKC1 DNAJA1 DNAJB11 DNAJB6 DPAGT1 DPH1 DRG1 DYNLRB1 EEF1A1 EEF1A2 EEF2 EFTUD2 EID1 EIF3A EIF3C EIF3E EIF3I EIF4A1 EIF5A ELP2 ELP6 ENO1 EPB41L5 EPN1 EPS15 ERH ETNK1 FADS1 FADS2 FAF1 FAM199X FANCD2 FANCI FANCL FASN FBL FDFT1 FDPS FUNDC2 FZR1 GANAB GAPDH GET1 GGA3 GIGYF2 GINS1 GLUL GMNN GNAI3 GNAS GNB1 GPHRA GTF2H2C H1-2 H1-4 H2AC14 H2AC6 H2BC11 H2BC13 H3-3B H4C1 HDAC2 HECTD1 HIF1A HINT1 HLA-B HLA-C HM13 HMGCR HNRNPA1 HNRNPA3 HNRNPC HNRNPD HNRNPF HNRNPH1 HNRNPK HNRNPM HNRNPU HSDL1 HSP90AA1 HSP90AB1 HSPA1A HSPA4 HSPA8 HTRA2 HUWE1 IFIH1 IGF2BP1 IGF2BP3 INSIG1 INTS7 IRS4 ISYNA1 ITM2B JAK1 JMJD4 JOSD1 JTB JUN KIFAP3 KLHL11 KLHL23 KMT5A KPNA2 LAGE3 LAMTOR1 LAPTM4A LAPTM4B LBR LDHA LDHB LETM2 LMF2 LMNB1 LRRC58 LSS MACROH2A1 MAD2L1 MAGED1 MARCKS MARCKSL1 MAT2A MCM2 MCM4 MCM6 MCM7 MCMBP METTL1 MIB1 MIF MIS18A MKRN1 MOAP1 MORC3 MPDU1 MSH6 MTCH2 MTR MXD4 MYL1 MYL12A MYO6 MYSM1 NACA NAE1 NAGLU NCAPD2 NCLN NDFIP1 NDFIP2 NDUFB6 NDUFB8 NEDD8 NF2 NME1 NOC2L NPM1 NSDHL NSFL1C NUCLEOLIN NUP133 NUP155 NUP160 NUP85 NUS1 NUTF2 OGT ORMDL2 OTUB1 OTUD5 P3H4 PABPC4 PAICS PARP1 PCBP1 PCBP2 PCLAF PCMT1 PCNA PDCD5 PDE6H PEX19 PFDN1 PFN1 PGAM1 PGK1 PGRMC1 PI4K2A PIGK PIGU PIK3CA PIP5K1A PLS3 PMM1 PMPCA PNMA1 POLR2A POLR2F POLR2G POMP PPIA PPP1CA PPP1R7 PPP2CA PPP2R1A PPP4C PPT1 PRDX1 PRDX2 PRKAR1A PRKDC PRPF8 PSAT1 PSENEN PSMA1 PSMA2 PSMA3 PSMA4 PSMA6 PSMB1 PSMB2 PSMB3 PSMB4 PSMC1 PSMC2 PSMC3 PSMC5 PSMD1 PSMD14 PSMD4 PSMD6 PSMD7 PSMD8 PTBP1 PTDSS1 PTMA PTOV1 PYGL RAB13 RAB1B RABGEF1 RAC1 RACK1 RAD18 RAD23A RAD23B RAN RBBP4 RBBP7 RBM39 RBMX RCC1 RCHY1 RFC3 RNF114 RNF167 RNF185 RNF220 RPL10 RPL11 RPL13 RPL13A RPL14 RPL15 RPL18 RPL18A RPL23A RPL24 RPL26 RPL27 RPL29 RPL35 RPL36 RPL4 RPL5 RPL6 RPL7 RPL7A RPL7L1 RPL8 RPL9 RPLP0 RPLP2 RPN1 RPS10 RPS12 RPS14 RPS15A RPS16 RPS17 RPS18 RPS20 RPS23 RPS27 RPS27A RPS3 RPS4X RPS6 RPS7 RPS8 RRM1 RRM2 RTL8A RTL8B SAMHD1 SAP18 SC5D SCAF1 SCAMP3 SCD SEC11A SEC11C SEC61A1 SEC61A2 SELENOS SET SF3B1 SGTA SLC16A1 SLC18B1 SLC19A1 SLC1A5 SLC20A1 SLC25A11 SLC25A46 SLC25A5 SLC25A6 SLC29A1 SLC2A1 SLC38A2 SLC6A15 SLC6A8 SLCO4A1 SMC4 SMPD4 SMYD4 SNRPE SOAT1 SPART SPATA22 SPCS1 SPCS3 SPRTN SQSTM1 SRP14 SRP9 SRPRB SRSF1 SRSF7 SSB SSR3 SSR4 STMN1 STMN2 STT3A SUMO1 SUMO2 SYNCRIP TALDO1 TAP2 TARS1 TBC1D15 TCAF1 TCEAL4 TCEAL8 TCEAL9 TCP1 TDP2 TIMM8A TIMM8B TM9SF3 TMBIM6 TMCO1 TMED10 TMED4 TMED9 TMEM115 TMEM259 TMEM50A TMEM59 TMUB1 TMX2 TOLLIP TOM1 TOM1L2 TOMM20 TOMM7 TPGS2 TPI1 TPR TRAF3 TRAFD1 TRIM28 TRPC4AP TSC22D3 TSPAN6 TSPYL1 TUBA1A TUBB TUBB4B TXNDC17 TXNL1 UBA1 UBA6 UBAC1 UBC UBE2D2 UBE2D3 UBE2G2 UBE2M UBE2N UBE2T UBE3C UBL7 UBQLN1 UBR2 UBXN1 UBXN7 UCHL1 UFD1 UHRF1 URB2 USP24 USP36 USP5 USP9X UXT VAMP2 VCP VDAC1 VDAC2 VIM VPS26A WLS WRNIP1 XPR1 XRCC5 XRCC6 YARS1 YBX1 YBX3 YIF1B YIPF3 YIPF4 YTHDF2 YWHAB YWHAE YWHAZ ZC3H14 ZFYVE28 ZNF519 ZPR1 ZUP1 ZWINT

Column: elife-24325-fig7-data1.xlsx-Peptides_GlyGly_Untreated-Gene_Names; elife-24325-fig4-data1.xlsx-Peptides_GlyGly_Untreated_Rep1-Gene_Names; elife-24325-fig4-data1.xlsx-Peptides_GlyGly_Untreated_Rep2-Gene_Names; elife-24325-fig4-data1.xlsx-Peptides_GlyGly_Untreated-Gene_Names
Genes (526): AARS1 ABHD17A ACLY ACSL4 ACTR2 ADAR ADRM1 AHCY AKR1B1 ALDOA AMOT ANAPC5 ANKRD13A ANP32E AP2S1 APRT ARIH1 ARL2 ARL5B ARL6IP1 ARL8B ASCC3 ATAD1 ATIC ATP1A1 ATP6V0D1 ATXN10 ATXN3 AUP1 BAG6 BCOR BIRC6 BRCC3 BTN2A1 BUB3 C11orf58 C5orf15 CACYBP CBX5 CCDC138 CCDC47 CCNA2 CCT2 CCT3 CCT5 CCT6A CCT7 CCT8 CD46 CDC123 CDC42 CDIP1 CDK1 CDK5RAP3 CDKAL1 CENPF CEP131 CEP55 CFAP20 CFL1 CISD2 CLIC1 CNNM3 CNOT1 COPA COPE COPS7B COPZ1 CSDE1 CTBP2 CUEDC2 CUL5 CUX1 CYP51A1 DCAKD DCPS DDA1 DDI2 DDX1 DDX39B DDX46 DHX9 DNAJA2 DNAJB11 DNAJB6 DNAJC7 DPH1 DSP DSTN DTL DUSP3 DYNLRB1 DZIP3 EAPP EEF1A1 EEF2 EEF2K EIF1AX EIF3A EIF3C EIF3I EIF4A1 ENO1 ENY2 EPB41L2 ERH EZR FAF1 FAF2 FAIM FAM50A FANCD2 FANCI FAU FBL FKBP3 FTO GAP43 GAPDH GEMIN6 GGA3 GIGYF2 GINS1 GIPC1 GMPS GOLGA7 GRB2 GTF2B GTF2I H1-2 H1-4 H2AC14 H2BC11 H2BC13 H3-3B H4C1 HAT1 HAUS6 HDAC1 HDAC2 HGS HINT1 HMGB2 HNRNPA1 HNRNPA2B1 HNRNPD HNRNPF HNRNPH1 HNRNPK HNRNPM HNRNPU HSF2 HSP90AA1 HSPA1A HSPA8 HUWE1 IGF2BP1 IGF2BP2 IGF2BP3 IKBKG ILF2 ILF3 ILRUN INTS7 IRS4 ITM2B ITM2C JAK1 KCTD2 KHDRBS1 KHSRP KIF23 KRAS LARP1 LARS1 LBR LDHA LDHB LETM2 LMNB1 LRRC41 LSS LYPLA1 MACROH2A1 MACROH2A2 MAGED1 MAP2K7 MAPK6 MAPRE1 MARCKS MARCKSL1 MATR3 MCM3 MCM4 MCM7 METTL1 MIB1 MID1IP1 MINDY3 MORF4L1 MORF4L2 MOV10 MPZL1 MSMO1 MSN MTA1 MYC MYCBP2 MYO6 NAA15 NAA50 NACA NAE1 NAP1L1 NAP1L4 NASP NCAPG2 NCBP1 NDC1 NDFIP1 NDFIP2 NDUFA1 NDUFB6 NEDD8 NF2 NGLY1 NIN NME1 NOC2L NOMO3 NONO NPM1 NRSN2 NSA2 NSDHL NSFL1C NTPCR NUB1 NUCLEOLIN NUDT16L1 NUMA1 NUP153 NUP155 OGT OTUD5 PA2G4 PABPC1 PABPC4 PAICS PARP1 PCBP1 PCBP2 PCLAF PCM1 PCNA PCNX3 PDCD11 PDCD5 PDE12 PDE6H PEX19 PFDN1 PFKFB3 PFN1 PGAM1 PGAM5 PGD PGK1 PHGDH PI4K2A PIBF1 PIN1 PIP4K2A PIP5K1A PLAA PLIN2 PLLP PLS3 PMAIP1 PMM1 POLE3 POLR2F PPIA PPIH PPM1G PPP2CA PPP2R1A PPP2R2A PPP4C PRDX1 PRDX6 PRKCD PRKDC PRMT5 PRPF8 PRPSAP1 PSMA1 PSMA3 PSMA4 PSMA6 PSMB3 PSMB5 PSMB7 PSMC2 PSMC3 PSMD1 PSMD10 PSMD14 PSMD2 PSMD4 PSMD7 PSME3 PTBP1 PTGES2 PTMA PTP4A2 PUM1 PYGL RAB11FIP5 RAB13 RAB1A RAB1B RAB3GAP2 RAB5C RAB6A RAD18 RAD23A RAD23B RANGAP1 RBBP7 RBM17 RBSN RDH11 REEP5 RIOX2 RNF114 RNF40 RNF5 RPA1 RPL11 RPL13 RPL13A RPL17 RPL18 RPL22 RPL24 RPL26 RPL29 RPL3 RPL35 RPL4 RPL5 RPL6 RPL7A RPL8 RPL9 RPS10 RPS15A RPS17 RPS2 RPS20 RPS21 RPS25 RPS27A RPS3 RPS3A RPS4X RPS6 RPS9 RSF1 RTL8A RUMY1 RUVBL2 RYBP SAE1 SAMHD1 SAP18 SCAMP1 SCAMP3 SCAMP4 SDCBP SEC22B SERBP1 SET SETD4 SF1 SGTA SKIC8 SLC18B1 SLC19A1 SLC1A5 SLC20A1 SLC29A1 SLC35B2 SLC35E1 SLC38A2 SLC3A2 SLC7A3 SLC7A5 SMARCA4 SMARCC1 SMARCE1 SMC1A SND1 SNRNP200 SNU13 SOD1 SPART SPATA22 SPOP SPRTN SRP14 SRP72 SRPRB SRSF1 SRSF11 SRSF3 SRSF7 SRSF9 SSB STAG2 STAM STAM2 STEAP3 STEEP1 STIP1 STMN1 SUMO2 SUPT16H SUV39H1 SYNCRIP TALDO1 TAP2 TARS1 TBC1D15 TBCB TCAF1 TCEAL8 TDP2 TFRC THOC2 THOC3 TIAL1 TIMM8B TM9SF3 TMEM115 TMEM230 TMEM45A TMEM59 TMSB10 TMUB1 TOLLIP TOM1 TOM1L2 TOMM20 TP53 TP53BP2 TPI1 TPM4 TPR TRA2A TRIM28 TRIM65 TRIP12 TSN TSNAX TSPYL1 TTC4 TUBA1A TUBB TXLNG TXNDC17 UBA2 UBA3 UBAP2L UBC UBE2D2 UBE2D3 UBE2G2 UBE2M UBE2N UBE2T UBE2V2 UBFD1 UBQLN1 UBR2 UBR7 UBXN1 UBXN7 UIMC1 USP14 USP22 USP24 USP25 USP5 USP7 USP9X VAMP2 VAPB VCL VCP VDAC1 VDAC2 VIM VPS45 WIZ WRNIP1 XIAP XPO1 XRCC5 XRCC6 YARS1 YBX1 YEATS4 YTHDF2 YWHAB YWHAG YWHAZ ZC3H14 ZFYVE28 ZMAT2 ZNF451 ZNF768 ZPR1 ZUP1 ZWINT

Column: elife-24325-fig7-data1.xlsx-PositionInProtein-Gene_names; elife-24325-fig4-data1.xlsx-PositionInProtein-Gene_names
Genes (725): AARS1 ABHD17A ABHD2 ACLY ACSL4 ACTR2 ADAR ADRM1 AHCY AKR1B1 ALDOA AMBRA1 AMOT ANAPC5 ANKRD13A ANP32E AP2S1 APLP2 APP APRT ARHGDIA ARIH1 ARL5B ARL6IP1 ARL8B ARV1 ASCC3 ATAD1 ATIC ATP1A1 ATP6V0A1 ATP6V0D1 ATXN10 ATXN3 AUP1 BCCIP BIRC6 BRCC3 BSG BTN2A1 BTN2A2 BUB3 C5orf15 CACYBP CBX5 CCDC138 CCDC47 CCDC50 CCNA2 CCNB1 CCND2 CCT2 CCT3 CCT5 CCT6A CCT7 CCT8 CD46 CD81 CDC123 CDC25A CDC42 CDIP1 CDK5RAP3 CDKAL1 CENPF CEP131 CEP55 CFAP20 CFAP36 CFL1 CHRNA5 CISD2 CKLF CLIC1 CLINT1 CNNM3 CNOT1 CNOT8 CNPPD1 COPA COPE COPS3 COPS7B COPZ1 CPT1A CSDE1 CSNK1A1 CTNNB1 CUEDC2 CUL5 CUX1 CYP51A1 DAD1 DCAKD DCPS DCUN1D1 DCUN1D5 DDA1 DDB1 DDI2 DDIT4 DDX1 DDX39B DDX46 DDX5 DEF8 DEGS1 DHCR7 DHFR DHX9 DKC1 DNAJA1 DNAJA2 DNAJB11 DNAJB6 DNAJC7 DPAGT1 DPH1 DRG1 DSP DSTN DTL DUSP3 DZIP3 EAPP EEF2 EEF2K EFTUD2 EID1 EIF3A EIF3E EIF3I EIF4A1 ELP2 ELP6 ENO1 ENY2 EPB41L2 EPN1 EPS15 ERH ETNK1 FADS1 FADS2 FAF1 FAF2 FAIM FAM199X FAM50A FANCD2 FANCI FANCL FASN FAU FBL FDFT1 FDPS FKBP3 FTO FUNDC2 FZR1 GANAB GAP43 GAPDH GEMIN6 GET1 GGA3 GIGYF2 GINS1 GIPC1 GLUL GMNN GMPS GNAI3 GNAS GNB1 GOLGA7 GRB2 GTF2B H1-2 H1-4 H2BC11 H4C1 HAT1 HAUS6 HDAC1 HECTD1 HGS HIF1A HINT1 HLA-C HM13 HMGB2 HMGCR HNRNPA1 HNRNPA2B1 HNRNPA3 HNRNPC HNRNPD HNRNPF HNRNPH1 HNRNPK HNRNPM HNRNPU HSDL1 HSF2 HSP90AA1 HSPA1A HSPA4 HSPA8 HTRA2 HUWE1 IGF2BP1 IGF2BP2 IGF2BP3 IKBKG ILF2 ILF3 ILRUN INSIG1 INTS7 IRS4 ITM2B ITM2C JAK1 JMJD4 JOSD1 JTB JUN KCTD2 KIF23 KIFAP3 KLHL11 KLHL23 KMT5A KPNA2 KRAS LAGE3 LAMTOR1 LAPTM4A LAPTM4B LARP1 LARS1 LBR LDHA LDHB LMF2 LMNB1 LRRC41 LRRC58 LSS LYPLA1 MACROH2A1 MACROH2A2 MAD2L1 MAGED1 MAP2K7 MAPK6 MAPRE1 MARCKS MARCKSL1 MAT2A MCM2 MCM3 MCM4 MCM6 MCM7 MCMBP METTL1 MIB1 MID1IP1 MIF MINDY3 MIS18A MKRN1 MOAP1 MORC3 MORF4L1 MORF4L2 MPZL1 MSH6 MSMO1 MSN MTA1 MTCH2 MTR MXD4 MYC MYCBP2 MYO6 MYSM1 NAA15 NAA50 NACA NAE1 NAGLU NAP1L1 NAP1L4 NASP NCAPD2 NCAPG2 NCBP1 NCLN NDC1 NDFIP1 NDFIP2 NDUFA1 NDUFB6 NDUFB8 NF2 NGLY1 NIN NOC2L NONO NPM1 NRSN2 NSA2 NSDHL NSFL1C NTPCR NUB1 NUCLEOLIN NUDT16L1 NUMA1 NUP133 NUP153 NUP155 NUP160 NUP85 NUS1 NUTF2 OGT OTUB1 OTUD5 P3H4 PA2G4 PABPC1 PAICS PARP1 PCBP1 PCBP2 PCLAF PCM1 PCMT1 PCNA PCNX3 PDCD11 PDCD5 PDE12 PEX19 PFDN1 PFKFB3 PFN1 PGAM5 PGD PGK1 PGRMC1 PHGDH PI4K2A PIBF1 PIGK PIGU PIK3CA PIP5K1A PLAA PLIN2 PLLP PLS3 PMAIP1 PMM1 PMPCA PNMA1 POLE3 POLR2A POLR2F POLR2G POMP PPIA PPIH PPM1G PPP1CA PPP1R7 PPP2CA PPP2R1A PPP2R2A PPP4C PPT1 PRDX1 PRDX2 PRDX6 PRKAR1A PRKCD PRKDC PRMT5 PRPF8 PRPSAP1 PSAT1 PSENEN PSMA1 PSMA2 PSMA3 PSMA4 PSMA6 PSMB1 PSMB2 PSMB3 PSMB4 PSMB5 PSMB7 PSMC1 PSMC2 PSMC3 PSMC5 PSMD1 PSMD10 PSMD14 PSMD2 PSMD4 PSMD6 PSMD7 PSMD8 PSME3 PTBP1 PTDSS1 PTGES2 PTMA PTOV1 PYGL RAB11FIP5 RAB13 RAB1A RAB3GAP2 RABGEF1 RAC1 RACK1 RAD18 RAD23A RAD23B RAN RANGAP1 RBBP4 RBBP7 RBM17 RBM39 RBMX RBSN RCC1 RCHY1 RDH11 REEP5 RFC3 RIOX2 RNF114 RNF167 RNF185 RNF220 RNF40 RNF5 RPA1 RPL10 RPL11 RPL13 RPL13A RPL14 RPL15 RPL17 RPL18 RPL18A RPL22 RPL23A RPL24 RPL27 RPL29 RPL3 RPL35 RPL36 RPL4 RPL5 RPL6 RPL7 RPL7A RPL7L1 RPL8 RPL9 RPLP2 RPN1 RPS10 RPS12 RPS14 RPS15A RPS16 RPS17 RPS18 RPS2 RPS20 RPS21 RPS23 RPS25 RPS27 RPS27A RPS3 RPS3A RPS4X RPS6 RPS7 RPS8 RPS9 RRM1 RRM2 RSF1 RTL8B RUVBL2 RYBP SAE1 SAMHD1 SAP18 SC5D SCAF1 SCAMP1 SCAMP3 SCAMP4 SCD SDCBP SEC22B SEC61A1 SELENOS SERBP1 SET SETD4 SF1 SF3B1 SGTA SKIC8 SLC16A1 SLC18B1 SLC19A1 SLC1A5 SLC20A1 SLC25A11 SLC25A46 SLC25A5 SLC29A1 SLC2A1 SLC35B2 SLC35E1 SLC38A2 SLC3A2 SLC6A15 SLC6A8 SLC7A3 SLC7A5 SLCO4A1 SMARCA4 SMARCC1 SMARCE1 SMC1A SMC4 SMPD4 SMYD4 SND1 SNRNP200 SNRPE SNU13 SOAT1 SOD1 SPART SPCS1 SPCS3 SPOP SPRTN SQSTM1 SRP14 SRP72 SRP9 SRPRB SRSF1 SRSF11 SRSF3 SRSF7 SRSF9 SSB SSR3 SSR4 STAM2 STEAP3 STEEP1 STIP1 STMN1 STMN2 STT3A SUMO1 SUMO2 SUPT16H SUV39H1 SYNCRIP TALDO1 TAP2 TARS1 TBC1D15 TBCB TCAF1 TCEAL4 TCEAL8 TCEAL9 TCP1 TDP2 TFRC THOC2 THOC3 TIAL1 TIMM8A TIMM8B TM9SF3 TMBIM6 TMCO1 TMED10 TMED4 TMED9 TMEM115 TMEM230 TMEM259 TMEM45A TMEM50A TMEM59 TMSB10 TMUB1 TMX2 TOLLIP TOM1 TOM1L2 TOMM20 TOMM7 TP53 TP53BP2 TPGS2 TPI1 TPM4 TPR TRA2A TRAF3 TRAFD1 TRIM28 TRIM65 TRIP12 TRPC4AP TSC22D3 TSN TSNAX TSPAN6 TSPYL1 TTC4 TUBB TXLNG TXNDC17 TXNL1 UBA1 UBA2 UBA3 UBA6 UBAP2L UBE2D2 UBE2D3 UBE2G2 UBE2M UBE2N UBE2T UBE2V2 UBE3C UBFD1 UBL7 UBR2 UBR7 UBXN1 UBXN7 UCHL1 UFD1 UHRF1 UIMC1 URB2 USP14 USP22 USP24 USP25 USP36 USP5 USP7 USP9X UXT VAPB VCL VCP VDAC1 VDAC2 VIM VPS26A VPS45 WIZ WLS WRNIP1 XIAP XPO1 XPR1 XRCC5 XRCC6 YARS1 YBX1 YBX3 YEATS4 YIF1B YIPF3 YIPF4 YTHDF2 YWHAB YWHAE YWHAG YWHAZ ZC3H14 ZFYVE28 ZMAT2 ZNF451 ZNF768 ZPR1 ZUP1 ZWINT
